Source: Rummagene, which extracts columns of genes from supplementary tables. Genes are given as human symbols even where the study used another organism, and not in the table's order.

Genes (8): ATP13A2, FBXO7, LRRK2, PARK7, PINK1, PLA2G6, PRKN, VPS35
Column: v1.xml-Table_1-Locus

Genes (10): ATP13A2, FBXO7, LRRK2, PANK2, PARK7, PINK1, PLA2G6, PRKN, SNCA, VPS35
Column: v1.xml-Table_1-Genesymbol

Paper: PMC3589971
